Paper: PMC5568345 (part 1 of 5)
Source: Rummagene, which extracts columns of genes from supplementary tables. Genes are given as human symbols even where the study used another organism, and not in the table's order.

Column: 12864_2017_Article_4001.nxml--Upstream_regulators
Caption: differentially expressed genes of interest were selected to perform qRT-PCR. As shown in Table **4**  Correlation between qRT-PCR expression and microarray data for selected genesCCL2CD163CIRBPFABP1GBP1G6PCPPARGC1A
Genes (5): CTNNB1, ICAM4, STAT6, THRB, NR3C1

Column: 12864_2017_Article_4001.nxml--Genes
Genes (7): FABP1, G6PC1, GBP1, PPARGC1A, CD163, CIRBP, CCL2

Column: 12864_2017_4001_MOESM4_ESM.xlsx-Sheet1-Additional_file_4_Table_S4_Complete_list_of_DEPs_in_the_four_sub-models
Caption: with FDR correction and divided into four sub-models using the BIC criterion (Additional file **4**)  Complete list of DEPs in the four sub-models. The complete model involved 404 DEPs corresponding to 274 unique DEGs. The additive effect of gestational age and genotype was observed for 2871 DEPs corresponding to 1771 unique DEGs (30.2%). The gestational age effect that led to 4357 DEPs corresponding to 2462 unique annotated genes was the largest portion of DEPs (45.8%) while the effect of the fetal genotype included 1886 DEPs corresponding to 1251 unique DEGs (19.8%). (XLSX 898 kb)
Genes (264): MAP2K1, AHCYL2, FGL2, ESYT2, EML5, PSMB10, ENTPD3, TEDC2, JAZF1, POLD4, RDH11, SLC22A13, C5orf15, ENTREP2, DDX50, RASAL2, BHMT, HACE1, KIFBP, ADAM17, CYP4F2, SDCBP2, RITA1, C15orf40, SERINC3, CYP11A1, ACOX2, SCLT1, USP2, DKC1, PRKG2, TM4SF4, PJA2, TBC1D31, HMGCR, EXT1, CAT, BIRC5, VSIG4, CIRBP, SLC39A6, PIBF1, SFXN2, BCL7B, HAUS8, B3GAT2, STARD3, NBEA, TALDO1, FBXO21, PAK2, HMGB2, TCEA3, PPP6R3, FARP1, UBTD2, SLC25A48, DIO1, BAG2, CRAT, TSPAN33, WDCP, PCNX4, ACTA2, ZNF211, OCIAD1, IFNW1, MTFR2, TCF19, OLFM4, SEC14L2, SLC31A1, FIG4, CITED4, PAIP1, PRR13, UBE3A, ALOX5AP, RRP36, FAM171B, VMP1, PRAP1, SLC5A6, ID4, RNPC3, NANOS1, MAN2B1, GBP1, GOPC, HERC3, KPNA2, ZNF451, FBXL22, PPWD1, HSPB3, EPCAM, TCP1, RACGAP1, PTCD3, PPARGC1A, DNAJA4, NFE2L3, PF4, FMN1, NDUFB9, FHL3, ART3, LDHA, SAT1, SMYD4, GLRX, NRXN1, TMEM216, PAMR1, FAM20B, SWAP70, SPOCK3, BAZ1A, MCOLN1, PAN3, NF2, BRCA2, P3H2, TNFRSF1A, SLC24A2, TNNC2, SDC2, HIRIP3, NSUN3, SLC27A2, ALDH6A1, MAF, G6PC1, RAB23, TMOD2, ELP1, TCHP, IGF1R, BORCS8, LUC7L2, GAL3ST1, C5, CFAP36, MID2, PDE11A, LXN, HSPA8, CD5L, POLR3D, C9, ZFP30, CA13, CCL2, KIAA1217, TUBE1, CCAR1, ISCA2, ACTA1, MTHFR, DENND2D, SMS, ASS1, RFTN1, SMC5, KCNE1, BTNL3, DUSP9, BCKDHB, ZMYND8, CCDC86, GMDS, CHCHD10, GBP5, DAB2, PWWP3B, SLC16A8, CLCN4, ZBBX, CYP17A1, KIAA1549L, BTG1, NOLC1, APOD, BAG6, RBM39, CDKN2A, CPE, PPP1R21, PELI1, SLC5A9, SPPL2A, TM6SF1, AFP, SPC25, PRMT9, SCD5, XPO5, CAP2, HSPB8, BNC2, CENPM, TMEM108, HNRNPA2B1, GBP7, MYLK, TF, TSKU, ATL2, ZNF705A, CRISPLD1, TPSD1, PDZD2, H3-3B, AQP10, P2RY2, DECR1, BMP2, MKNK1, GSTA1, PSMG1, LUM, ABCB1, CD163, MTIF2, ANXA8, EWSR1, KHK, IGBP1, TMCC3, ZNF839, FKBP14, NUBPL, FOXP2, PROC, SLC46A1, KCNS3, CABLES1, TTI1, BTN1A1, ALDH2, FHL1, ANXA4, UBE2I, SRPX2, UTP4, GPT, HTATSF1, JMJD6, PCK1, DDX60, SLC26A11, BTNL9, HNF4A, LRRC75A, RNFT2, DCBLD2, ASAH2, APP, ANXA1, MTFP1, DDX39A, SLC38A3, LGI1, PHF19

Column: 12864_2017_4001_MOESM4_ESM.xlsx-Sheet1-Unnamed_1
Genes (266): TCF12, JMJD6, RDH11, DUSP9, TCEA3, SDCBP2, MTFP1, BHMT, DDX50, PAK2, SMC5, TSPAN33, TUBE1, IFNW1, KCNS3, PDZD2, ZNF839, SMS, HAUS8, CAP2, CAT, CPE, SEC14L2, DKC1, ZNF705A, SWAP70, EPCAM, MID2, PRKG2, VSIG4, SPC25, ATL2, G6PC1, IGF1R, ELP1, TF, SCLT1, DECR1, DNAJA4, GOPC, ZFP30, CCAR1, DDX39A, KCNE1, TSKU, FOXP2, PDE11A, PSMB10, NUBPL, STARD3, ALDH2, PIBF1, CCDC86, FHL3, PRR13, CITED4, RITA1, FAM171B, B3GAT2, PROC, ALOX5AP, GLRX, SLC46A1, GBP5, DENND2D, BCKDHB, TPSD1, PCNX4, ENTREP2, EWSR1, MAN2B1, SAT1, BNC2, BAG2, HMGB2, BMP2, C15orf40, LGI1, PPWD1, C9, MAP2K1, UBTD2, SLC26A11, RASAL2, MCOLN1, ANXA8, USP2, EXT1, PHF19, PTCD3, NANOS1, CENPM, SCD5, SLC22A13, AQP10, AFP, SLC5A6, RNPC3, FGL2, HTATSF1, DIO1, NOLC1, RFTN1, UBE3A, APP, ADAM17, PWWP3B, IGBP1, PAIP1, SLC38A3, ENTPD3, GPT, ISCA2, SMYD4, HACE1, DDX60, SPOCK3, MTIF2, BRCA2, MAF, ASS1, PPARGC1A, CYP11A1, TEDC2, XPO5, PAMR1, GSTA1, WDCP, FBXO21, KHK, TMEM108, SLC27A2, CD163, SRPX2, FIG4, PAN3, PJA2, SLC25A48, P2RY2, FKBP14, HNRNPA2B1, LDHA, SDC2, SFXN2, MTFR2, CIRBP, BORCS8, RACGAP1, ALDH6A1, NDUFB9, BAG6, JAZF1, ANXA1, PPP6R3, ART3, PF4, FARP1, TMCC3, MKNK1, DAB2, POLR3D, FBXL22, TNFRSF1A, GBP7, BTNL9, CD5L, NFE2L3, CRISPLD1, FAM20B, P3H2, ASAH2, CABLES1, NSUN3, C5, TALDO1, KIFBP, LUC7L2, BCL7B, BTG1, H3-3B, BIRC5, ZBBX, ESYT2, PPP1R21, CYP4F2, AHCYL2, SLC16A6, FHL1, NF2, PSMG1, OCIAD1, APOD, LRRC75A, CLCN4, POLD4, CYP17A1, ZNF451, RRP36, OLFM4, CYP3A4, CDKN2A, ABCB1, SLC39A6, TMEM216, HSPB8, CYP2J2, UTP4, PELI1, SERINC3, HSPB3, TCP1, CRAT, ANXA4, CA13, KIAA1217, TMOD2, HNF4A, NRXN1, VMP1, KIAA1549L, HMGCR, MYLK, TTI1, CHCHD10, ZMYND8, GAL3ST1, TCHP, ID4, RBM39, TCF19, HIRIP3, TBC1D31, EML5, BTNL3, TNNC2, GBP1, BTN1A1, RAB23, DCBLD2, RNFT2, SLC16A8, C5orf15, ACOX2, ZNF211, IMP3, PCK1, ACTA2, SLC24A2, SLC5A9, BAZ1A, GMDS, HSPA8, LXN, MTHFR, HERC3, ACTA1, KPNA2, LUM, CCL2, NBEA, TM6SF1, FMN1, TM4SF4, PRAP1, SLC31A1, UBE2I

Column: 12864_2017_4001_MOESM4_ESM.xlsx-Sheet1-Unnamed_10
Genes (1691): STXBP6, HOOK2, ITGB6, CD96, UGT1A10, SLC27A2, SMUG1, MCM6, FABP4, SPTBN1, EIF2S3, ELOVL5, CLDND1, SALL1, ZNF280D, MDK, TNFAIP6, STARD10, SPTB, RAD21, CLN8, PIK3CB, DECR1, PLS3, THBS4, LMAN1, CENPA, NQO1, SSTR1, AXL, LRRC3B, SLC35A3, BTBD7, CENPE, DENND10, PTOV1, ZNF697, PRCP, DDX27, MSMO1, MFSD6L, KDM7A, THAP12, TICAM2, HEATR5A, LDAH, ZNF326, COG5, RRP8, DRC9, DCN, CALCB, HPSE, AADAT, SLC26A11, NFXL1, RBM39, PTPRB, PLP2, RAD51AP1, TMEM67, TMEM138, GREB1L, ADGRL4, GFPT1, TP53INP1, RBMX, SLCO2B1, KHNYN, LGR4, MXRA5, ZNF688, SMC3, AGT, ARMCX2, GOLGA5, MIPEP, CKS1B, MAP6, TRHDE, ALG9, TMEM52B, AGTR1, TBC1D7, HNF4G, SPOPL, BLMH, TMUB1, RNF25, BECN1, F2R, JAM2, PHYKPL, SCAF4, UBA52, EMC3, FZD7, SGCB, SPMAP1, EIF4G2, MORC3, VTCN1, SHISAL1, MARCKS, COL18A1, DUSP18, TARBP1, SMPD3, SCAMP1, BCL2L11, SLC39A9, ARMH4, UROS, MTMR12, FOLR1, KAT2B, LAD1, HSPA5, PRPF31, CLCN6, NDUFB9, ELF1, BPHL, NDRG1, ELP1, RFC4, WASHC1, PRKD3, COQ3, DCAF4, ZNF609, NUTF2, RAD23B, UNC93A, POGLUT1, SLC29A1, FUT2, SLC7A8, AURKA, LRP11, MED1, FOXO1, FAM89A, PIGL, PDK1, TMEM123, SAT2, CDKN2A, ARMCX3, HELZ, BDKRB1, MREG, PRRG4, TRIM44, CD36, CCDC12, UBALD2, MT-CO2, AKR1C2, YBX3, WASL, SCAPER, TAF1B, PARPBP, DNAJA2, CCL26, STAG2, HSPA9, CATSPER2, NEK7, HAS3, AS3MT, ANKRD12, CACNA2D4, CCDC6, PON2, PSMD9, TUT4, ADGRF1, CEP63, SELENOP, C6orf89, CD14, MPRIP, SLC35C1, TRIM25, MT-ND2, BDNF, TOP1, PTPN21, BRCA1, SPOCK3, PLCE1, MOXD1, TBC1D19, MAPK9, GGA2, RMDN3, ACTR6, SCNN1B, RAD18, MGA, UBXN8, BAD, KCNE3, ABCA1, FOCAD, LDHB, CXCL9, CD70, SERBP1, TPRA1, DMD, FNDC1, ASB3, RACK1, RSRC2, BACH2, OPRM1, ALOX5AP, EFHD2, TMEM87A, COMMD4, NUBPL, ACBD5, MCOLN2, WDR36, PBXIP1, ESCO1, SLC39A7, RBPMS, VIM, ANKRD40, FBLN1, PTPRU, MBTPS1, WDHD1, PLA2G10, SLBP, ADAM9, PABPC1, USP6NL, STEAP4, ADORA2B, SLC25A6, TOM1L1, CCL4, METTL13, HACD1, NUDT2, FABP3, XPR1, SNTB2, MRAS, RETN, IGIP, OCIAD2, CTHRC1, PUM3, FMNL2, EIF4E3, ZDHHC7, TPBG, CD44, NCSTN, FYB2, RPS6KB2, E2F3, MT-ATP6, EEA1, TAF9B, TMEM161B, SRSF10, AKAP8, DNAJC18, RNF217, AIG1, ZMAT3, FNDC3A, BMI1, KIF11, CILP2, SPCS3, YIPF6, GLT8D1, SAP30L, PRPF38B, TUBA1A, DAAM1, ZNF518B, ELMO1, SLC9A2, ZNF256, GPX7, ATCAY, TSR2, EEF1A1, MACF1, HSPBAP1, LSM6, CREBRF, CPEB4, UVRAG, SEMA3E, MLLT11, UBQLN1, B3GALT4, THRAP3, VSIG4, CEP295, APOD, KRT2, DVL2, MTHFD1L, EPHX3, IVNS1ABP, ARSD, DPP8, PARK7, SSH1, ANGPTL6, LGMN, LRFN4, AGMO, FOXN3, C2CD5, CASP10, SRSF2, EIF4A2, MORC2, DNAJB12, CD34, INSM1, ADAM15, NREP, SMIM19, ERICH2, ADGRL2, TXNIP, PROCR, PGAP1, KIAA1210, USP2, TKTL2, MID1, SLC4A9, RUVBL2, CNBP, CAMK4, CHMP4C, CIP2A, IRF6, SLC66A3, PAK1IP1, FZD5, ARHGAP10, VASH1, TRIP11, CLCN4, CLIC5, PIK3R2, EIF3H, COL22A1, POLR3GL, ECI2, MGME1, IFRD1, ACTG1, XYLB, HSD3B7, NFE2L1, RPS4X, SEC31A, DEPDC1B, CACHD1, TM9SF2, RBP5, PRP4K, PECAM1, KCND2, ATRX, VWA5A, IDH1, RFC2, CSTF3, SLC37A2, TIMP1, IVD, MAPK3, CNKSR1, SH2B3, TANK, CYB561, VAMP3, RERG, HAND2, RFC3, ART3, SLC35D1, DNAJC8, MTR, PFKFB2, DSTN, MAB21L3, GPALPP1, NOP56, FERMT1, PPM1M, SPP1, TBCC, ZNF711, PIM1, PCNA, TALDO1, SNU13, GRHPR, WDR64, AHCYL1, HIC2, WNT2B, FUT8, RNPC3, TNIP1, HNRNPA1, FBN1, GCLM, TUBA1B, ADIPOR2, PSTPIP1, RRAD, FFAR4, CEP170, RAB14, PHF11, MZT2B, S100A10, INPP5F, LPL, DNAJC14, RSPH3, ZFYVE26, ALDH1L2, ERCC6, TNFRSF1A, NNAT, USP15, MSN, AMOT, CTNND1, MMD, EIF3E, NAF1, JAM3, DERL3, ABHD2, PCYT1A, SOD1, SYNGR3, GALT, FGF9, CCDC107, TPX2, GOLPH3L, TBC1D32, BUB3, PRKDC, AOX1, RAB11FIP2, GNG2, GLMN, SOCS2, B4GALT1, LRRC1, BTF3L4, CCDC191, CYP51A1, YWHAQ, DYRK2, RAB27B, CFAP53, ACTN2, BTNL2, MRPL50, DSCC1, NIPSNAP3A, PCNX4, NAA50, EMC2, CAPN2, IFT52, ARF5, TIMMDC1, ARL10, MTMR14, VOPP1, PCNX2, DSPP, RPN2, ZNF367, FBP2, CTNNAL1, TMTC2, HAPLN1, SMYD3, CAB39, MINDY1, DNAJC10, UBE2T, FGF7, MBIP, TMEM184B, CWF19L1, RGS3, TTC8, TTC7B, VIL1, NABP1, NPAS2, AP1S2, CCDC34, ZNF420, TRIM32, CDKN2B, TRIM59, RTN4, SSH3, XRCC2, COQ10A, SDSL, MSH2, TLL1, SCD5, ZNF184, SUMO2, SIRT5, HIGD1B, RPA1, CCDC82, WWP1, PSMC1, COLEC11, WDR11, CYCS, GFM1, RPLP0, HP, GPX8, PNRC1, NSMCE4A, ANGPT1, NPM1, COL14A1, DCTN2, AFP, SMOX, TEAD4, SEC61A1, PRKACB, IFT57, TPD52, RNASEL, ELAPOR1, AMOTL1, AGPAT1, ZNF664, LRRN3, ASGR2, ATF6B, RBM12B, ZNF839, ATP7A, BST2, KHDRBS1, ING3, LRCH1, FERMT2, PROK2, TIPIN, EFHC1, DDR2, CDH11, ZZEF1, QDPR, CDKN1A, PRKD1, KHDRBS3, CMC4, AP3S2, MRGPRF, ZNF662, CHMP4B, COX11, WEE1, NUP155, TATDN1, MKNK2, DENND1A, DERL1, SACM1L, CRYZL1, CNN2, CENPM, FZD8, RARB, SIDT2, ZNF182, UCHL1, SERINC4, KLF10, DSN1, NAA20, CCDC62, ERLEC1, SLC39A11, ALG1, GLS, DHRS9, PRIM1, CHIA, UTP4, PGAP6, NPR3, VAPB, HECTD3, HSF2, RNF32, MYO1D, TCEAL2, ERCC6L, CCT3, CYB5A, TBC1D12, PLAC9, AGO4, MPPED2, NAP1L1, UFD1, SLC22A15, TMPO, TMEM106C, PMM1, BZW1, ADCK2, CCN1, PPP1R13B, NTAQ1, ARMCX6, KLHL9, CST6, PHKB, OPRK1, CNEP1R1, EML5, MED6, PRSS35, RBMS1, SLC1A1, SH3D19, GNL1, YWHAE, MAPKAPK3, EPB41L4B, ACE, H2BC21, MAVS, PCNX1, C1QTNF2, TSPYL1, MCM3, SMARCE1, KPNA1, MEGF9, BAG4, CHST2, CDK10, MSH6, DTX2, ITGAV, SON, OLR1, ATIC, AFDN, OAT, PUS1, RGS22, G2E3, FANCC, WBP2, TTYH2, THAP11, TRPS1, FIRRM, FUT3, ANXA1, VPS26B, POLR3E, ACSF2, TCTN3, UGP2, TSPAN6, ZWILCH, RPS20, DIAPH1, TBX21, DCAF6, GSTZ1, BCAR3, CAST, SYNPO2, COIL, ACOX1, METTL18, KCTD5, FAM161B, PKDCC, RPS6KA5, CCNB1, PRIM2, TM9SF4, CFL2, PLTP, RSPO2, RNF182, PDK3, LZTFL1, CYB5R2, LRP2, TMEM192, XIAP, LACTB, SDCCAG8, EFEMP2, ABCB7, NKIRAS2, TGM7, OCEL1, REG3G, HABP4, RB1, USP37, GMPR, FLVCR2, RPL10A, EXOSC9, KYAT3, ANK3, TCF7L2, HECTD1, ERI1, NUP43, SLC27A1, GLYR1, STX17, STK38L, REPS1, ZNF268, SGCE, ATP7B, ACTA1, RAB40B, FHL5, MAGEF1, ATP5F1B, FIG4, KBTBD11, PTHLH, RASGRF2, NFE2L2, RAB11FIP5, SERPINI1, SERGEF, KLF9, ATP1A1, CLCN3, RALGAPA2, ILRUN, ACADVL, BCL2, ANKLE2, FBXO21, GM2A, UBE3D, SHC4, UHRF2, STIMATE, FKBP4, GOT2, DDI2, MTHFR, N4BP1, EDEM3, TRAPPC10, ORAI1, RSAD2, SDC2, SYNCRIP, ICE2, EPHA4, TUBB2A, TMEM41A, BTF3, DONSON, F10, TNP2, AREL1, RPL12, ARRB2, TMEM115, RBBP7, FHL3, CTDSPL, TSC22D3, EMC9, PCGF1, TRIM13, SHISA5, ACBD3, ZNF672, RPL7, CCZ1, MAFB, ENTPD8, CDHR5, CLCA1, KDR, ETV1, RNF5, MIEF1, IQCJ-SCHIP1, MYL6, CFAP418, CDKAL1, GTF2A2, SGPP1, AQP10, PRSS23, LRRK2, ADAT1, MTNAP1, RORC, RBM5, COX6C, ZNF461, ACAA1, CRIM1, TSEN15, RORA, NOLC1, RNF144A, MKKS, PLIN2, TMEM26, HMGB2, TMPRSS6, RFFL, PSMG1, TLDC2, NFATC3, MGAT1, RFTN1, PDE8B, TEFM, SLC25A19, FAM151A, GNL2, SRSF11, LCP2, NUCLEOLIN, TLE4, PYROXD1, ARPP19, HIF1A, UBA5, PAG1, DDAH2, MINPP1, PCDHB4, BMPR2, LRRFIP1, CTSC, ISX, SMYD4, DOCK8, DDX39B, CLSTN3, EXPH5, SYNGR1, CD83, SUN1, DBI, PPP2R2B, UST, PHF3, CSNK2A2, PAPOLA, MCM8, EBI3, PPIH, CRYZ, SLC25A36, ANKRD22, ST8SIA4, ANKH, MEF2A, SERINC3, BCAS2, STMN1, USF3, TTL, SLC35B3, ENOSF1, ZFPM2, SLC35G1, AGL, COL11A1, GUCA2B, ACTR1A, RNF207, C1orf21, RALGPS1, CLK2, PRKRA, KANSL2, ANKRD29, RBM12, CD38, IL6, FHL1, PDCD4, FAM117A, NCK2, FGL2, SLC71A1, PSTK, SDS, CD46, CCDC14, FGF13, ADAM12, IFNE, BTG1, COPS3, TBX3, PTH2R, IRAK4, CLCA2, CXADR, POLR3C, CDC42BPB, FAXC, TMEM9B, NCK1, DCUN1D2, TGFB2, SEZ6L, GSDMC, TF, WDR54, PTPRK, TESK2, ANAPC5, ACP6, SLC16A9, PDXK, CA2, ANKS1A, DYNC2LI1, HBA1, CPE, TESMIN, AMN, ZNF774, SNX7, CHD6, PFDN4, MAP2K1, AKAIN1, CBLN4, NR1H2, KANSL1, NRM, RFXAP, PCDHGA2, NKAIN1, QSER1, GUCY1A1, RCOR1, SLC5A4, FAM219B, PACSIN3, AFM, CDC25A, GNPAT, TPM3, CTDSPL2, NRDE2, GARNL3, RBMS2, RPL17, NTPCR, PKIA, TMEM248, DCP2, DRC8, CANX, FGFRL1, KCNG1, CXCL12, SERPINF1, ASB13, GNAT2, BHMT2, ARHGAP21, LACTB2, MDM2, SLX9, CMBL, ITIH3, NONO, SPMIP4, ZHX1, LGALS1, TMA16, SLC25A51, WDR7, SIKE1, ABLIM1, ECHDC3, TSLIG1, RPL32, BMPR1A, BRMS1L, NMT1, HAUS3, TUBGCP4, CBX3, ORC4, ALDH18A1, BUB1, MAP3K6, TOMM34, PDZD2, CISD3, COX5A, TESPA1, ANP32B, TAF11, KPNA2, RPL4, PHLDA1, GPHN, RPL31, CDK2, AHSP, KDSR, MME, CYSTM1, TRAPPC4, GNLY, ROS1, CD163, PSIP1, PRKG2, STOM, ACTA2, SEC23A, THOC2, NOP58, STAT2, MPP7, CCL23, LRRC10B, BNIP3L, NAPRT, ANXA2, HCFC1, MYB, HHLA2, MVB12B, LRRC8D, ZNF318, CDH10, CHKA, GPRC5C, SPEN, PUS10, GTF3C6, SLC24A4, TRIM45, CASP4, ST3GAL6, NCOA5, SORL1, TBC1D5, GRAMD1B, SLMAP, VDAC1, TMEM63B, FN3K, INVS, YAF2, STOML1, ERV3-1, STMN4, AP4B1, WDR41, GNA14, RAD50, CSTA, EIF4A3, MST1, RYR2, PRRX2, IL17B, KIF16B, COPS2, MXD1, APOH, MGST2, PALS1, RAI2, CFI, ELAVL1, DEK, NAXE, RPL15, PRKCD, PUM2, MATN2, NME4, TMEFF1, CA4, RCN2, MCL1, ASB4, H2AZ1, CASQ2, SCUBE1, DNAJC3, INKA1, PDRG1, MAN1A1, GOLT1B, DCUN1D5, UBR7, FILIP1L, CDCA5, RPS15A, URM1, INKA2, ZGPAT, AKAP5, LANCL1, PLXDC1, CSRP2, LETMD1, TOX, TRPM7, SLC30A7, GOLGA4, FAM209A, CTSB, DEFB1, FCER1A, WDR77, CSN1S1, FYCO1, DOCK4, BTD, APOOL, KIF21A, SMC2, TMPRSS2, ANKRD28, RDH11, TRAF7, CHST14, KBTBD6, EHHADH, OSBPL10, IGBP1, VPS13D, ROBO2, NEDD9, BMPER, TXNRD1, SYDE2, SYNC, TM2D3, LRP2BP, EIF3F, PBX3, TMEM65, GPR183, BAG1, GBP2, CDC42SE1, ARF3, CES3, LIMCH1, LCN2, LIMS1, SPON2, LRPPRC, MMUT, PNRC2, EEPD1, H3-3B, PACSIN2, ZC3H14, HEMGN, SHMT2, HMGA2, HACD2, DAB2, FKBP3, GLG1, KARS1, SP3, STAMBPL1, FGF10, DARS2, GALNT1, NCOA4, GGNBP2, NSMCE1, ZCCHC3, NDP, ZKSCAN2, RPSA, CNKSR3, MED23, IRF1, TBC1D8, ALCAM, PPP1R14B, TSPAN15, C15orf40, TRIM37, PDGFA, CHAC2, SCAI, SAPCD1, PTCD2, ASB9, ZCCHC10, ETS2, CACNA1E, BCAS1, PRPF19, MBOAT2, SRRM2, NUP160, AREG, TLCD4, TRPV2, SCUBE3, RHOU, SPTLC2, GPC6, ABCG2, ARHGDIG, RIDA, LRP5, TUT7, LPIN1, GEM, FBXO6, DYNC2I2, PABPC4, UBL3, ABCG8, SLC38A12, STXBP5, GP1BB, PIF1, DROSHA, PTGER3, GOLGA1, FAM13B, EDEM2, IPO5, HBB, KCTD3, TIMELESS, RNF121, VEGFD, ARAP2, CC2D1B, CD2AP, ARL6IP6, PITPNC1, TLK1, ZMIZ1, SLC5A1, CXCR2, DPF2, SSR2, EID1, CYP2A6, CTSW, CHST15, EMP3, GNAS, PKD2, MT-ND3, MTURN, DMGDH, CLYBL, NOPCHAP1, SEMA6D, GUCY1B1, TXN, HINT3, PLEKHH2, SGF29, EIF2A, SH3GL2, CENPF, TMC4, RPL30, FZD1, AK6, TMEFF2, CDH2, MT-CO1, RPA2, PIK3C2G, GLCE, ATG4D, TOMM20, CALCOCO2, ALG14, COX18, EXTL1, POLR2M, DLGAP5, FBN2, SLC25A14, PAK1, NOSTRIN, SP110, RAB27A, APEX1, DARS1, MESD, GHR, STX7, CNN3, COMP, ATRN, RABGGTB, RASA1, RPL5, LIMA1, F13B, LCT, TRA2B, HNF4A, STX2, CPT2, GPANK1, ATP5PF, IGSF6, TBC1D14, TNNI3, NDST2, GNPNAT1, SP1, GAS6, KIF4A, ANP32A, CENPP, WDR76, ORC6, RBM25, HIVEP1, GPCPD1, CD82, ATP9A, RFTN2, MYBL1, USP8, SHMT1, ACOX2, TMEM132B, PAFAH2, SPDL1, SMYD5, PRND, BCL2L15, RANBP10, MTHFD1, HMGCS1, ZNF227, ECHDC1, CALM2, SIAE, SLC44A4, CYBRD1, MASP2, FAM199X, ZBTB9, ADCY2, KIF13B, AGPAT4, IGSF21, GPT, AARS1, SLC7A10, SLC51B, PHF20L1, UNC5CL, PSMC5, CELF2, DCLK1, ABCA13, NAB2, EXD2, ZNF786, TSPAN3, TCEA1, HTR2B, STK39, UQCRB, HCCS, KIFBP, YIPF3, HMGCLL1, CC2D2A, CTNND2, KDM1B, NUBP2, ARHGAP15, DIPK1A, CCL3L1, MOB4, CCNG1, MAK16, PCID2, SF3B1, SHF, GMPR2, PWWP3B, GSTM1, IFT80, GRTP1, C5orf15, SET, DEGS1, UBFD1, CAMK1, BLCAP, WDR82, GPR107, LAMP2, MIA3, ANGPTL4, RBP1, QKI, HMGN1, HGF, NIN, APOBEC3F, PRPS2, MPDZ, FTH1, RP9, HRC, SEC14L1, MRPS18B, PATJ, HSP90AB1, TSC22D2, LTV1, SMAP2, PPAT, DPF3, GRB14, HDGF, MTERF3, SH3PXD2B, SNAPC3, COL17A1, CCT6B, ARHGAP9, RGS14, ALG10, ZC2HC1A, TMEM164, TMED10, SGIP1, BDH1, DTNBP1, ZNF217, SESN2, SCARB2, RGS2, SAMD12, CRISPLD1, URI1, IRAK1BP1, MND1, ZC3H7A, NF2, CADPS2, MRE11, MYOZ3, ISYNA1, AMD1, THRB, S100A11, FAM124B, BPIFB3, TMX1, LMBRD2, TMEM44, ACAD11, LY86, ACSL1, TPM4, MED19, CCDC134, IFNAR1, TANC1, CEBPD, IL17D, ADAM23, CD302, NDN, ESRRA, SOX6, HSD11B1, GNG12, AFTPH, ECRG4, CCL11, HNRNPA0, SDCBP, PGCKA1, TAOK3, SRP9, SNX6, PTGFRN, GSDMB, CFAP46, TMEM70, GLB1, TMTC3, CXCL2, HELLS, MEIS1, HERC1, ATG16L2, SCARB1, BEND7, PDE4DIP, MARCHF6, EVL, TLR6, NT5DC1, FBXL15, CARMIL1, DOP1A, FAM13A, CAT, SLC9A6, ARL3, ZFP91, GNPDA1, LAP3, PRMT9, MT-CYB, MTBP, SFXN1, BTN1A1, OLFML1, PERP, TYRO3, CCR1, SLC28A1, ACBD6, GSTA4, PPM1F, KAZN, CABLES2, TINAG, CCL14, FAM161A, CEP350, ANGEL2, KCTD20, CEMIP2, AKR1C1, ANK2, PCYOX1L, FAM220A, HS2ST1, PTPDC1, LSAMP, PAGR1, SPEF2, APP, OSBP2, CSTB, TAC3, RAB22A, SMG1, ZFP42, RBM4B, NANOS1, GOSR1, C6orf47, MED14, MAGEL2, SVEP1, MCM3AP, CFAP95, HMGB1, DENND2A, EXOSC1, GUCA2A, NEK1, TYW2, SPTY2D1, NUP205, IGF2BP2, GLRX5, LSG1, IL10RB, ESD, PTGS1, LIMK2, RSPH9, DCAF17, DNAJA4, DZIP1, ENC1, WLS, NPAS3, MGAT5, CLDN12, HK2, RAF1, MEX3B, PTPN4, RPS13, NAP1L2, COXFA4L3, ASIP, WNK1, RASSF9, EGLN3, IGF2BP3, WDR59, RPS28, PLCH1, TRAM2, TEAD1, BPIFB2, SNX30, IDH2, NUP133, FUCA2, PLEKHN1, RAPH1, YPEL1, USP40, SLC15A3, C18orf54, PDHX, GHRHR, SCN1B, COX7B, DOK1, EEF2K, FIBIN, TEC, DAP, POR, BAG3, PGM1, RAB3A, ZNF385D, FNDC9, TTLL6, SELENBP1, MAGED2, MAP3K5, FAM107B, CENPH
